Paper: PMC11734380
Gene lists read by software from the paper's tables and supplementary files (Rummagene). Names were converted to human gene symbols, whatever the organism studied; row order is not kept.

Column: GCC-64-e70023.nxml-TABLE_2-Upregulated_genes
Genes (33): ACAN AMER2 C1QL1 C1QL2 C1QL4 CHI3L1 CHRDL2 CLEC3A COMP CSMD3 DCD DLX2 DLX3 GABRB1 GJD2 GLYATL2 GRIA1 GRP HAPLN1 HMGA2 HOXC13 IGF2 KCNH5 KCNJ3 KIF1A MPPED1 MUC2 PRSS33 SCGB2A2 SEZ6L STRA6 TBX20 TRIM67

Column: GCC-64-e70023.nxml-TABLE_2-Downregulated_genes
Genes (36): AMY1A AMY1B AMY1C ASCL2 BHLHA15 BPIFA2 C14orf180 CA6 CALML5 CEBPA CPPED1 CST1 CST2 DPP4 ETNPPL HTN1 HTN3 KCNB2 KLK1 KLK2 LGALS12 LPO LRRC26 LYZ MFSD6L MPO MT3 PIGR PRH2 SLC5A5 SLC5A7 SRXN1 STATH TESC TRARG1 ZG16B
